Source: Rummagene, which extracts columns of genes from supplementary tables. Genes are given as human symbols even where the study used another organism, and not in the table's order.

Genes (7): WWOX GLIS3 CMIP ZFAND3 KCNK16 PSMD6 PEPD
Column: pone.0076317.s002.docx-0-Gene
Caption: the same in the analysis using older controls as those in the original findings (**Table S2**)  Association study of 9 SNPs with type 2 diabetes using older control (age ≥ 40, n=1,424, age ≥ 50, n=1,057, age ≥ 60n=622) and all cases (n=5,315). Results of logistic regression analysis are shown. arisk allele reported in the previous reports. badjusted for age, sex and log-transformed BMI.(DOCX)  Click here for additional data file

Paper: PMC3783369
